Source: Rummagene, which extracts columns of genes from supplementary tables. Genes are given as human symbols even where the study used another organism, and not in the table's order.

Genes (111): AAK1 ANK2 ATP13A3 ATP6V1A ATP6V1G1 BCL11A BCL2L11 BEND4 BMPR2 BNC1 BPTF BRWD1 C1orf52 CALR CCNJ CDK5R1 CDR2 CELF2 CELF4 CHD9 COPS7A COXFA4L3 CRISPLD2 CTBP2 CUX2 DACH1 DCAF5 DCAF8 DCP1A DDX6 DLX5 DSCAML1 EBF2 EIF4B ENAH ENOX2 ERBB4 ERCC8 ETV3 EZR FAM131B FBXO11 FERMT2 FGF5 FGFR1 FOXG1 GALNT17 GPR180 GRAMD2B GRIK2 GRIK3 GRIK5 HEPHL1 HES5 HOXC8 IGF1R IGSF3 INSIG2 IPPK ITGB8 JCAD KATNBL1 KHDRBS3 KLF12 KLF15 KPNA4 LAMC1 MACROD2 MAN1A1 MEGF11 MRPS25 NAA50 NDST1 NFKBIZ NIPBL NRP1 PALS1 PCDH17 PDE8A PDIA6 PEX12 PIK3R1 PLAG1 PLEKHA5 POLQ PRKCI PTMA RAD51B RAPGEFL1 RBMS1 RPL5 RYBP SATB1 SELENOI SETD7 SIDT2 SKAP2 SLC4A10 SLC6A1 SNX27 SP1 SUGT1 TBL1XR1 TIAM1 TMTC4 UBE2D2 VPS54 WIPI2 ZBTB7A ZFHX3 ZSWIM5
Column: 1471-2164-13-232-S15.xls-Targets_prediction-Predicted_targets_of_wildtype_using_TargetScan
Caption: of this editing event of rno-miR-376b, target prediction and GO analysis was introduced (Dataset **S6**)  Additional file 15 Dataset S6.Predicted targets and GO annotation of wild type and edited rno-miR-376b (A/G: 6)  Click here for file

Genes (99): ABAT ADGRB3 AEBP2 ALKBH1 APPL1 ARHGAP26 ATG2B ATP13A3 ATXN3 BDNF CAPN6 CCDC43 CD84 CHIC1 CLOCK CNTN2 CNTN3 CTLA4 DCUN1D2 DDAH1 DLG2 DLGAP2 DNAJB14 DSCAML1 EFNB2 EIF5B EPB41L5 ERC1 EXOSC2 FERMT1 FOS FOXP2 FUT9 GIGYF1 GNPTG GON4L GPATCH3 GPR180 GPX3 GRIK3 HTR7 IGF1R ISL1 KCNA5 KCNJ13 KIAA0930 KMT2C KPNA4 KRIT1 LEP LMO3 LMO4 LRATD1 LRFN5 LUC7L3 MFAP3 MMGT1 MMP16 NALF2 NEDD9 NFAT5 NUP50 P4HA1 PATJ PNISR PPP1R12B PPP4C PRPF40A PRR12 RAB8B RPS6KA3 SCMH1 SCN9A SGMS1 SHOX2 SLC23A2 SLC25A42 SLC2A14 SLC2A3 SNCB SNX1 SOCS6 ST7 ST8SIA2 STAT5B SYT11 TMTC1 TRIOBP TRPS1 TXNRD1 UNC13C USP37 USP47 USP6 VCF1 VCPIP1 YAF2 ZNF292 ZNF641
Column: 1471-2164-13-232-S15.xls-Targets_prediction-Predicted_targets_of_A_G_editing_at_position_6_using_TargetScan

Genes (788): AAK1 ABCA2 ABCC4 ABHD17C ABR ACAA2 ACACA ACADM ACSL1 ACSS1 ACTB ADAMTS3 ADCY1 ADIPOR2 ADISSP AFF3 AFF4 AGFG1 AGO1 AHCYL1 AHNAK AHR AK3 AKAP11 AKAP5 AKAP6 AKIRIN1 AKT1S1 AKT2 ALCAM ALG2 AMMECR1 AMOTL1 ANGEL1 ANGPTL7 ANKFY1 ANKRD13A ANKRD50 ANO6 ANTXR2 ANXA11 ANXA5 ANXA7 AP3M1 APBB2 ARFGEF2 ARFGEF3 ARFIP1 ARG2 ARHGDIA ARHGEF3 ARHGEF4 ARK2C ARPP19 ASB1 ASCC2 ASIC1 ATF7IP ATMIN ATP11A ATP6V0A2 ATP6V0E1 ATP7A ATPAF1 ATRX B4GALT1 BACE1 BACH2 BAHD1 BAZ2B BCAN BCL2L11 BLOC1S6 BMP3 BMP6 BMPR1B BPNT2 BRWD1 BSN BTBD10 C1GALT1 C1orf198 C1orf21 C21orf91 C2orf68 C3orf70 CACNA2D2 CACNB2 CADM2 CADPS CAMTA2 CAPN2 CAPN6 CASC3 CBFB CBLN2 CBLN4 CCDC117 CCDC28A CCDC6 CCL2 CCND2 CCNL2 CD164 CDC27 CDC42BPA CDH11 CDK18 CDK4 CDR2L CEBPG CELSR3 CEP350 CERS2 CFL2 CGN CHIC1 CHMP2B CHODL CHST1 CHSY1 CLDN11 CLIC6 CNN3 CNOT11 CNOT2 CNRIP1 CNTN1 CNTN3 COBLL1 COL12A1 COL4A1 COTL1 CPNE5 CPNE8 CPOX CPSF6 CREB1 CSGALNACT2 CSTF3 CTDSPL CTNS CUL5 CYCS CYLD DCAF12L1 DCP1A DCTN4 DDX6 DENND11 DENND1B DENND4C DESI2 DHCR24 DIAPH1 DIAPH2 DICER1 DIO2 DIXDC1 DLGAP2 DMD DMXL1 DNAAF9 DNAJB12 DNAJC1 DPY19L3 DPY19L4 DUSP15 DUSP18 DUSP6 DYNC1LI1 DYNC1LI2 DYRK2 E2F6 EBF1 EBF3 ECE1 ECPAS EDC3 EDEM1 EDNRB EEA1 EFCAB14 EFHD1 EFHD2 EGR1 EGR2 EIF4G2 ELAPOR2 ELAVL1 ELL2 ELOVL4 ELOVL5 EMD EN2 EPB41L3 EPHA3 EPHX4 EPN2 ERC2 ERF ERMP1 ESRP1 ESYT2 ETF1 ETNK1 ETS1 ETV1 EXTL2 EXTL3 EYA1 EYA2 EYA4 EZH2 FA2H FAM107B FAM135B FAM177A1 FAM219A FAM219B FAM222B FAM53B FAM78A FAR1 FARP1 FBXL7 FBXO30 FGFR2 FKBP15 FLOT2 FNBP1L FOXK2 FOXQ1 FRMD4A FRMD4B FRMD8 FZD5 FZD8 GABRA6 GALNT13 GAS2 GAS2L1 GATAD2A GCN1 GGA2 GIGYF1 GIT2 GK5 GLCE GLI3 GLRB GLTP GNA13 GNPDA2 GOLM2 GOLT1B GPC4 GPM6B GPR85 GRIA2 GRIA3 GRIA4 GRID1 GZF1 HBP1 HBS1L HDAC4 HDAC5 HDLBP HELZ HHEX HIPK1 HIPK2 HIPK3 HLF HMGA1 HMGXB4 HRH1 ICMT IGDCC4 IGF2R IL22RA2 INPP5B IPCEF1 IPO5 IQGAP1 ITGA11 ITGA6 ITGA7 ITGB8 ITPR3 ITPRIP JADE1 JAG1 JAKMIP1 JAZF1 JPH1 KANK1 KATNBL1 KCNJ12 KCNJ2 KCNJ3 KCNK10 KCNK2 KCTD12 KDM1B KIAA0408 KIF21B KIF5A KLC2 KLF13 KLF16 KLHL17 KLHL24 KLHL28 KRAS L2HGDH LAMC1 LAMP2 LARP1 LARP4B LCLAT1 LCOR LCP1 LEMD3 LHX2 LIMCH1 LIN28B LIPE LITAF LMAN2L LMBR1 LMF2 LMNA LONRF1 LPCAT3 LPIN1 LPP LRFN1 LRIG1 LRP6 LRRC1 LRRC57 LRRC58 LRRC75A LYPD6 LYSMD3 MACF1 MACROD2 MAGI2 MAGT1 MAP1B MAP2K4 MAP3K3 MAP4K5 MAP7 MAP9 MAPK14 MAPK4 MAPRE1 MARK1 MBOAT2 MDGA1 MECOM MECP2 MED26 METAP2 METTL8 MGA MID1 MIGA2 MIMS1 MINAR1 MIPOL1 MITF MKLN1 MKRN3 MLLT3 MMD2 MMP16 MN1 MORC4 MPC1 MPZL1 MTDH MTF1 MTMR12 MTMR2 MTMR3 MTMR6 MTPN MTR MTX3 MYADM MYCBP MYH10 MYH9 MYLIP MYLK4 MYNN MYO10 MYO1C MYO5A MYO9B MYORG MYRF MYRIP NAB1 NACC1 NAMPT NAV1 NAV2 NAV3 NCKIPSD NCOA7 NCOR2 NDFIP1 NEFM NEGR1 NEUROD1 NFASC NFATC1 NFIB NFIX NHSL3 NIPA1 NKAIN2 NOL4 NPLOC4 NPTN NR3C1 NR3C2 NR5A2 NRP1 NRP2 NT5M NUDT4 NUFIP2 NUP58 NXT2 OSBP OSBP2 OSBPL11 OSBPL3 OSBPL5 OSBPL6 OTUD3 OTUD4 OXSR1 P4HA1 PALLD PALM2AKAP2 PAPOLG PAPSS2 PAQR8 PARP16 PAXBP1 PCARE PCDH8 PCNA PCSK6 PCYOX1 PDCD10 PDCD6 PDE2A PDE3B PDE4A PDE7B PDXK PDZD2 PEA15 PECR PEDS1 PEG3 PGAP1 PGF PGRMC2 PHACTR2 PHC2 PHF6 PHLDB1 PID1 PIEZO2 PIK3C2A PIK3CA PITPNA PJA2 PKN2 PLAGL2 PLCXD3 PLEKHA6 PLEKHF2 PLEKHH1 PLIN3 PLSCR3 PLXNA3 PLXNB2 PMEPA1 PNN PNPLA2 POLR3G PPARA PPARGC1B PPFIBP2 PPM1F PPP1R13L PPP1R3D PPP1R9A PPP2R5E PPP4R1 PPP6R2 PPTC7 PRICKLE2 PRKAA2 PRKAG2 PRKD1 PROSER1 PRPF40A PRRC1 PRRX1 PSKH1 PTBP1 PTBP2 PTBP3 PTER PTGFRN PTPN1 PTPN12 PTPN9 PTPRD PTPRE PTPRO PTTG1IP PURB QRICH1 QSER1 RAB11A RAB14 RAB34 RAB43 RAD17 RALA RALGPS1 RANBP10 RAP1B RAP2A RAP2C RAPGEF2 RASD2 RASGEF1A RASL10B RAVER1 RAVER2 RBM24 RBM33 RBM38 RBM47 RBMS1 RBMS3 RCOR1 REEP1 RERE RFFL RFX1 RGS9 RHBDL3 RHOG RIC3 RICTOR RNF11 RNF128 RNF144A ROCK1 ROCK2 RPIA RPS6KB1 RRBP1 RREB1 RRP36 RTN3 RUFY2 RWDD4 RXRA RYBP RYR2 RYR3 SAMD12 SAMD4B SART3 SASH1 SBK1 SC5D SCAMP2 SCD SCN4B SDAD1 SDCBP SEC13 SEC61A2 SEC62 SELENOI SEMA4D SEMA6A SEMA6C SEMA6D SERINC2 SERP1 SERTAD3 SERTAD4 SFRP4 SGCD SH2B3 SH3BP5L SHROOM3 SIGMAR1 SIRT1 SIX4 SLAIN2 SLC10A7 SLC15A4 SLC16A1 SLC16A14 SLC1A4 SLC25A20 SLC25A25 SLC27A1 SLC2A13 SLC31A1 SLC31A2 SLC35A1 SLC35B2 SLC35F5 SLC41A2 SLC4A7 SLC4A8 SLC50A1 SLC71A2 SLC7A8 SLC9A6 SLITRK6 SMAD4 SMARCAD1 SMARCC1 SNCAIP SNIP1 SNX18 SNX4 SNX6 SORCS2 SORD SOS1 SOX12 SOX9 SP1 SP2 SP3 SPECC1L SPOCK1 SPOPL SPRED2 SPRY1 SPRY2 SREK1 SRGAP3 SRSF6 ST8SIA1 STAG2 STAT3 STK35 STK4 STPG1 STRN3 SUCLG2 SURF4 SYNC SYT11 TACC1 TACC2 TANC2 TBC1D1 TBC1D14 TBC1D9B TCF20 TCF3 TEAD1 TENT4B TEX261 THAP2 THRB THSD7B TIAL1 TIPRL TJP1 TLL1 TLL2 TMCC3 TMED1 TMEM109 TMEM129 TMEM134 TMEM168 TMEM181 TMEM184B TMEM248 TMEM263 TNRC6B TOB2 TOR3A TOX TPD52L2 TRABD TRAM2 TRIAP1 TRIM14 TRIM2 TRIM9 TRMT9B TRPS1 TSHZ2 TSPOAP1 TTC9 TTL TUBG1 UBA6 UBE2B UBE2W UBL3 UBOX5 ULK2 UNC119B USF3 USP14 USP24 USP37 USP48 UST VAMP3 VANGL1 VANGL2 VAT1 VGLL4 VPS13A VPS37B VSNL1 VWA8 WDFY1 WIPF1 WIPF2 WSB1 WWC3 XKR6 XPO4 XRCC6 XYLT1 YEATS2 YIPF6 YOD1 YTHDF1 ZBED4 ZBTB18 ZBTB20 ZBTB38 ZBTB39 ZBTB5 ZBTB7B ZCCHC12 ZCCHC14 ZCCHC24 ZDHHC20 ZDHHC23 ZDHHC3 ZDHHC7 ZDHHC8 ZFAND3 ZFYVE21 ZKSCAN8 ZNF148 ZNF219 ZNF292 ZNF3 ZNF362 ZNF605 ZNF608 ZNF654 ZNF706 ZNRF3 ZSCAN18 ZXDB
Column: 1471-2164-13-232-S12.xls-Targets_prediction-predicted_targets_of_candidate0011
Caption: carried out gene ontology (GO) enrichment analysis with GOrilla of predicted target genes (Dataset **S3**)  Additional file 12 Dataset S3.Predicted targets and GO annotation of three novel candidates  Click here for file

Paper: PMC3441217
